Paper: PMC9682180
Gene lists read by software from the paper's tables and supplementary files (Rummagene). Names were converted to human gene symbols, whatever the organism studied; row order is not kept.

Column: fpubh-10-1003505.nxml--Unnamed_0
Caption: among 732 participants (NAFLD, n = 479; control, n = 253) in 2017 (Supplementary **Table 2**)  The SNPs analyzed in this sub-analysisCCN3LEPRTHHNF1BGIT2AGTR1TFAP2B
Genes (7): AGTR1, TH, LEPR, GIT2, CCN3, HNF1B, TFAP2B
